Paper: PMC8399725
Gene lists read by software from the paper's tables and supplementary files (Rummagene). Names were converted to human gene symbols, whatever the organism studied; row order is not kept.

Column: 12870_2021_Article_3171.nxml--Group
Caption: genome of ‘Taishanhong’ pomegranate. For the convenience of subsequent analysis, they were named as PgSPL**1**  Member characteristics of SPL gene family in pomegranateG3G5G1G4G2G6
Genes (5): C6orf47 BAG6 PRB3 CLIC1 GPANK1
